Paper: PMC10726696
Gene lists read by software from the paper's tables and supplementary files (Rummagene). Names were converted to human gene symbols, whatever the organism studied; row order is not kept.

Column: NIHMS1941972-supplement-s3.xlsx-Day_8_Heart_SDFA_vs_SDAP-Gene; NIHMS1941972-supplement-s3.xlsx-Day_8_Heart_SDFA_vs_SDAP-Symbol; NIHMS1941972-supplement-s3.xlsx-Day_8_Heart_SDAP_vs_NSAP-upperSymbol; NIHMS1941972-supplement-s3.xlsx-Day_8_Heart_SDAP_vs_NSAP-Symbol; NIHMS1941972-supplement-s3.xlsx-Day_8_Heart_SDAP_vs_NSFA-upperSymbol; and 15 more
Genes (94): MMP1 FABP3 SLC8A1 AGTR1 RYR2 IL6 CACNA1C MMP13 CCL2 ATP2A1 VEGFB ACTC1 KCNH2 TNNC1 TNNI3 TAC1 MYL3 TPM1 KDR NR3C1 DMD HCRTR2 TRPC6 CCL3 ADRA1A ADRB1 HCRT NQO1 TXN NFKB1 ACTA2 F2R MYH6 GJA1 AHR SCN5A ADRA1D ADRB2 NOS2 ADRA1B COL11A1 TACR1 KCNN1 NPPA MYL2 FOS ZYX PDE3A HMOX1 MMP9 TRPV1 COL3A1 MYC JAK1 ADRB3 MT1X KCNQ1 EDN1 NR3C2 FN1 GJA5 GPX1 PECAM1 TNNT2 MAOB AR NOS3 VCAM1 ACE ICAM1 NPY MAOA SOD1 TRPA1 MAPK1 VEGFA HSPA1A SCN3B UBB NTRK1 NGF MYH7 STAT1 KCNJ12 CAT LDHA TGFB1 MAPK8 TRPM4 RYR1 GSTP1 THBS1 NPPB HCRTR1

Column: NIHMS1941972-supplement-s4.xlsx-Day_8_Hypo_SDAP_vs_SDFA-upperSymbol; NIHMS1941972-supplement-s4.xlsx-Day_8_Hypo_SDAP_vs_SDFA-Symbol; NIHMS1941972-supplement-s4.xlsx-Day_8_Hypo_NSAP_vs_NSFA-upperSymbol; NIHMS1941972-supplement-s4.xlsx-Day_8_Hypo_NSAP_vs_NSFA-Symbol; NIHMS1941972-supplement-s4.xlsx-Day_8_Hypo_SDAP_vs_NSFA-upperSymbol; and 15 more
Genes (42): CAT STAT3 TAC1 NGF TJP1 SOD1 CLOCK TACR1 TGFB1 PER2 CRY1 PER1 AQP4 PMCH TNF HCRTR1 HSPA1A RORA BMAL1 NQO1 GSR MAOA NTRK1 MAPK1 TXN OCLN NR1D2 HCRT CLDN5 HCRTR2 IFNG NFKB1 UBB IL6 MCHR1 GSTP1 GSK3B NR1D1 GAD1 CRY2 MAOB HMOX1
